Source: Rummagene, which extracts columns of genes from supplementary tables. Genes are given as human symbols even where the study used another organism, and not in the table's order.

Genes (63): APC, SDHAF2, IRF2, BRAF, RASA1, KMT2D, H3C2, FUS, ZNRF3, MSH6, CREBBP, SOX9, ARID1A, CTNNB1, ARID1B, KRAS, CDKN1B, EP300, HLA-B, CHEK2, BCLAF1, BMPR2, NF1, IDH1, RB1, KDM6A, TAF1, SMAD4, BCOR, NRAS, GNA13, SETD2, PIK3CA, GATA3, KMT2C, ZFP36L2, HLA-A, FBXW7, CDKN1A, ZNF292, ZFHX3, CASP8, RNF43, CDH1, ARID2, MAP2K4, ERBB3, TP53, ACVR1B, RRAS2, PIK3R1, DPYD, PTEN, ELF3, MAP2K7, MLH1, PBRM1, MSH2, RAC1, B2M, AXIN1, ERBB2, RPL22
Column: 44320_2024_54_MOESM3_ESM.xlsx-TableS3-DDR_genes_PCAWG_driver_genes_dN_dS_q_0_05

Paper: PMC11369196
